Paper: PMC9941584
Source: Rummagene, which extracts columns of genes from supplementary tables. Genes are given as human symbols even where the study used another organism, and not in the table's order.

Column: 41420_2023_1346_MOESM2_ESM.docx-8-Targets
Caption: We predicted 560 putative targets of miR-187 using online tools (Table **S9**)  Additional Tables
Genes (545): AAGAB, AARS2, ABCB7, ABHD13, ABHD14A, ABHD18, ABHD6, ABRACL, ACHE, ACTR1A, ACVR2B, ADAM9, ADNP, AFF4, AGO1, AKAP1, AKIRIN1, AKT2, ALMS1, ANK3, ANKH, ANKRD28, APC, APOL6, AQP1, ARHGDIA, ARID1A, ARL10, ARL2BP, ARRDC3, ARV1, ASB6, ASCC1, ASXL1, ATG5, ATP11A, ATP2B4, ATP2C1, ATP6AP1, ATP6V0E1, AVPI1, BACH1, BAK1, BARX2, BAZ2A, BCL2L13, BCL2L2-PABPN1, BCL6, BHLHE40, BMP1, BNIP2, BNIP3, BOD1, BTBD3, BTC, C1S, C1orf216, C5orf22, CALM1, CAND1, CAPZB, CARM1, CASP3, CASP8, CAVIN1, CBX6, CC2D1B, CC2D2A, CCDC117, CCDC127, CCDC169-SOHLH2, CCDC74A, CCDC74B, CCNDBP1, CCNL1, CCT3, CD276, CD2AP, CD44, CD9, CDC42SE2, CDC45, CDH2, CDK17, CDKN2B, CEP135, CEP170B, CERK, CFL2, CGN, CHCHD10, CHD2, CHD8, CHEK1, CHMP2B, CIAO1, CITED2, CLASRP, CLOCK, CMTM4, CMTM6, CNNM4, CNOT6L, CNOT9, CNRIP1, CNTD1, COG8, COL12A1, COL3A1, COPS7B, CPS1, CPSF1, CREG1, CRIM1, CRMP1, CSDE1, CSRNP2, CTH, CYP4F11, CYP4F22, DAB1, DAB2, DCAF13, DCTN4, DDX55, DENND6A, DFFB, DHRS4L2, DHX15, DHX33, DHX36, DIPK1B, DLG5, DMBX1, DNAJB2, DOT1L, DSTYK, DUS1L, DYNLL2, DYNLT2B, DYRK1A, DYRK2, EARS2, ECHDC1, EDNRB, EEF2, EFNB2, EHMT1, EIF2S1, EIF2S2, EIF3D, EIF4A1, EIF5A2, ELAVL3, ELOVL5, EMC8, EML1, EML2, ENC1, ENPP5, EPB41, ERC1, ETF1, ETS1, EXOC7, EXOSC10, EXOSC2, EXOSC8, FAM117A, FAM168A, FAM174B, FANCB, FBN2, FBXO21, FBXO44, FBXW4, FBXW7, FGD4, FGF9, FGFRL1, FHIP1A, FIGN, FLRT2, FMNL2, FNDC3B, FRAT2, FRMD6, FRMPD3, FURIN, GAB3, GABARAPL1, GALC, GAS1, GATAD1, GEMIN5, GFPT2, GGA2, GLCE, GLRX, GNL3L, GOLGA7B, GOLM1, GPAM, GPATCH2, GPATCH2L, GPRC5B, GPRIN2, GRAMD4, GRSF1, GTF2A1, GTF2B, GUCD1, GUF1, H2AZ2, HARBI1, HDGF, HIPK3, HMBOX1, HNRNPA2B1, HNRNPF, HNRNPR, HOMER1, HOXA4, HSD17B12, HTRA1, IDH3B, IFNAR1, IFT80, ILDR2, IMPA1, INKA2, INO80, INPP5B, IQGAP1, ISL2, ITPKB, ITPRIP, JADE3, JAKMIP3, JMJD1C, KCTD1, KDM4A, KDM6A, KHDRBS3, KLC1, KLF5, KLHL2, KLHL29, KTN1, KXD1, LARP4B, LDB2, LEPR, LIMA1, LIN9, LPCAT1, LRFN1, LRRC59, LUZP1, MACF1, MAD2L2, MAN1B1, MAPK1, MAPK14, MAPRE2, MARK3, MAST2, MBD6, MBNL1, MCM2, MDM2, MEF2D, MEGF10, METTL26, METTL2A, MGA, MGARP, MGRN1, MIB1, MICAL2, MIF4GD, MINPP1, MLLT3, MNAT1, MOB4, MPZL1, MSL2, MSL3, MTAP, MTHFD1L, MTOR, MYD88, MYH10, N4BP2L2, NAA16, NADK, NAIF1, NAV1, NBL1, NEDD4, NEUROG2, NFAM1, NFKBIZ, NHLRC2, NHSL1, NIPBL, NOC2L, NOL7, NOP9, NOTCH2, NR4A1, NRF1, NRG2, NSD2, NTN4, NTPCR, NUDC, NUDT19, NUPR1, ODC1, OTUD7B, OXCT1, OXSR1, PABPN1, PAFAH1B1, PALM2AKAP2, PAN3, PAQR4, PAX9, PCMTD1, PCNP, PCNX2, PDE3A, PDF, PDSS2, PEX12, PHF13, PHOSPHO1, PHRF1, PIGG, PLEKHA1, PLEKHH2, PLK3, PLOD3, PMAIP1, POF1B, POFUT1, POLD4, POLR3H, PPARG, PPIL2, PPM1E, PPM1F, PPP2R5A, PPP3CA, PRDM1, PRDM13, PRDM2, PRKCA, PRKD3, PRP4K, PRR11, PRR14L, PSAP, PSD3, PTPN12, PUS7L, QKI, QSER1, QTMAN, R3HDM2, RAB18, RAB2A, RAB5B, RAB7A, RAD50, RAI1, RALGAPB, RASD1, RASGEF1A, RBPJ, RBPMS2, RCAN1, RDH13, RDX, RETREG2, RHOH, RHOT1, RICTOR, RIMKLB, RNF103, RNF169, RNF19B, RNF220, ROBO1, RPL27A, RPP25, RPRD1A, RPS27A, RPS9, RREB1, RSRP1, RTKN2, RTL8A, RUVBL2, S100A4, SACS, SCARB2, SCN1B, SCNM1, SEC24C, SEC61A1, SEMA3C, SEMA4C, SEPHS1, SERBP1, SETD7, SF3A3, SFXN1, SFXN3, SGK1, SGMS1, SH2D4A, SH3D19, SIN3A, SLC17A9, SLC25A20, SLC25A26, SLC2A1, SLC2A3, SLC36A2, SLC39A1, SLC39A9, SLC4A1AP, SLC6A4, SLCO5A1, SMAD1, SMC1A, SMC5, SNX25, SOCS2, SOHLH2, SORCS1, SPIB, SPIDR, SPIRE1, SPRED1, SPRY1, SPRY2, SPRYD3, SPTY2D1, SRSF8, SS18L1, SSH2, SSR1, SSR3, SSTR1, STAT3, STAU1, STAU2, STC2, STKLD1, STOML2, SUSD5, SYNE3, TACC2, TAFA3, TBC1D22B, TBC1D31, TBPL1, TENT2, TESK2, TGFBR2, THEM4, THNSL2, TIAL1, TIMELESS, TIPARP, TJP1, TLCD3B, TMEFF1, TMEM129, TMEM14B, TMEM203, TMEM263, TMEM65, TMPO, TNFAIP1, TOMM34, TP53INP1, TPM1, TRAPPC11, TRAPPC3, TRAPPC8, TRIB2, TRIM37, TRIM41, TSC22D1, TSC22D2, TSHZ1, TSLIG1, TSLIG3A, TSPYL1, TSR1, TTL, TUBG1, TUBGCP3, TXNL1, UBE2G1, UBE2V2, UBLCP1, UBXN2A, UCHL1, UMPS, UQCRFS1, URM1, USH2A, USP13, USP14, USP42, VGLL3, VOPP1, VPS33A, VPS37B, VRK1, WDFY2, WDR43, WIPF2, XPO4, YWHAE, ZBTB4, ZBTB5, ZDHHC3, ZFAND5, ZFHX4, ZMYND19, ZNF41, ZNF649, ZNF684, ZNF706, ZNF711, ZNF839, ZNF92, ZNRF2, ZXDA
